Paper: PMC10187275 (part 2 of 3)
Source: Rummagene, which extracts columns of genes from supplementary tables. Genes are given as human symbols even where the study used another organism, and not in the table's order.

Column: media-1.xlsx-Table_3_Mps1i_DEG-ext_gene
Genes (2198): WDR62, UVRAG, PLXNA1, QSOX1, DUT, PCSK7, KLHL2, SKA3, NHLRC2, CDKN2C, PMS1, PHTF1, BTBD10, FBXO22, USP47, CHAC1, EIF4E, ATP11B, TAX1BP1, ARID5B, EIF4B, RNPC3, H4C3, LCORL, GRIPAP1, ZNF14, ZNF134, TOR4A, KHSRP, NR4A1, FTH1, HAT1, ZFYVE27, MAGED4B, STARD13, CEP78, MCMBP, TOE1, AURKA, TCF7L2, NEDD9, P4HB, NUAK2, INPP4B, TPST1, ARF4, LYAR, IVNS1ABP, PKP2, NR2C2AP, BNIP3L, MSH3, SRPK1, IMPDH2, SRSF1, IFIT3, ZNF7, KICS2, MAGOH, H2BC12, ZNF23, CTC1, CCNG1, GJC1, SERPINB2, CCN2, MAOA, TUBB, CDC50A, PCIF1, SLC9A5, PSMD11, TRAF2, MOSPD1, PLPP4, TUBA1C, RPS9, PWWP3A, DAB2, IAH1, ULBP2, KLHDC2, SLC35B4, UGDH, CEP97, NFIC, TRIM28, C1orf198, KIF20B, CD46, FADS3, RAB8A, ERLIN1, CCNF, CLPB, DYRK1B, TPD52L1, BRAT1, GPSM2, KIF11, UQCR10, SERPINI1, CLBA1, PLEC, FAM20C, NUCLEOLIN, IDS, TMBIM6, RPL38, IPO7, EFL1, CDCA3, PHC3, NLRC5, BSCL2, PNRC1, PAGR1, RPL36, FTL, SS18L2, PLXNB2, SRRT, NUP93, NOC2L, NOLC1, FBXO5, CHEK2, IL1B, NDE1, PI4KB, SENP5, NBR1, SLTM, COG1, MAP2K3, TRIB3, EBPL, RAB22A, NUCKS1, ARHGAP19, NPM1, DDX21, SPDL1, PLCL2, CLIP4, SCN8A, TSKU, KIAA0930, SASS6, RUMY2, TMEM218, KIFC1, STMP1, FMC1-LUC7L2, FHL2, WWTR1, PVR, RFT1, SCHIP1, SP110, TLE1, MTPN, RPL22L1, TP53BP2, HNRNPL, PAFAH1B3, P4HA2, ECT2, GPX3, EXT2, BNIP2, ALDOA, YTHDC1, TAF1C, CASP4, CITED2, NFYA, ZNF804A, MT1E, CEMIP, RPS15A, TES, MKKS, TANGO2, C2CD5, COX5A, ADD2, TRMT112, RND3, PLK2, ABHD4, APOLD1, PDCD4, ANKH, RELL2, PEPD, SLC43A1, MCM10, GLRX2, RAB7A, SPRYD3, MSMO1, RNF114, RPL17, CLIC4, MICU1, BFAR, PSTPIP2, CIAO3, PTAR1, TGFA, TLCD4, ZNF160, DNAJB9, FAM111A, WBP2, PHPT1, SERPINE2, TMEM185B, LIMK2, NNMT, SNCA, STX12, RCHY1, MCAM, ACADVL, BCL3, RPL36AL, RPS3A, SRGAP2B, KBTBD2, HGS, PTEN, RPS12, ACYP1, MKI67, NRM, RPLP0, MRPL41, BLM, PPARD, EXOC7, HMMR, USP13, UBE2K, LAMTOR4, PHF19, IFIT2, PGD, CDC7, PIN4, EGLN2, PHLDA3, CDC45, PAXX, CENPH, MTA3, COX6B1, SGCB, PPM1G, PI4K2A, RFLNB, CNTNAP3B, VLDLR, TMEM167B, RNF13, CPNE3, ZNF350, ARPC5, LMBRD2, RSRC2, PNRC2, PSMC6, TOP1, SLC4A3, RPL27A, NME1, GARS1, IPO8, METTL21A, COMT, JUNB, SNRPC, RPL23A, NOC3L, OAF, FGD4, RANGAP1, F3, CDC25B, SPSB3, RIF1, RIGI, NFKB2, CALD1, RPL35A, VMA21, NPM3, CNIH4, RHOQ, ZNF280D, DNAJB1, HCFC1, RNF4, NSD2, ACOT9, MRPL52, ENOX2, NBAS, USP22, WASF2, CTIF, CDKN2AIP, MYH10, ORC6, QSER1, MOB3C, BRI3, CHPF2, RTL10, TUBA4A, SERPINB1, RPL6, MSH6, P3H2, MBD5, ATG10, MATN2, WIPI1, PLA2G4A, KIF18B, POLE2, GET4, COA6, UBL3, ABCF3, EHD3, ARID5A, ACO2, PSMB7, FANCB, DKC1, SRPX2, DENND11, IGFBP3, SEC61G, ATP5MK, NUP155, EMP2, RNF185, CKS1B, LSM6, DCAF5, EPHA4, NOM1, OIP5, RASA4B, INPP5K, TNIP1, ASF1B, PXMP4, PKIA, VKORC1L1, TUBB4B, RFC3, CENPW, NUDT3, NUPR1, UBE2H, ITGB5, NFKBIE, MXD3, TSC1, BSG, DST, DUSP10, PSMD3, CSDE1, ADIPOR1, TACC3, CDC42EP3, ISCU, IP6K2, TRIP13, MAP3K7CL, GLB1, RPE, GEN1, UBE2S, YLPM1, YES1, RARB, RICTOR, WNT5B, RPL31, PAQR8, ARHGAP11B, SLC26A2, CTSB, NAA20, TAF5L, KIF5B, PPP1R14B, GOLGA4, SLIRP, MMP19, GTF2B, MED21, TSSC4, DRAM1, PUS7, KLHL11, NAV2, GLRX, TMED7, UBE2C, CAMK1G, PEG10, KMT2D, GPR176, RPS28, PARP3, CCNG2, C18orf54, ESPL1, RPS26, CAVIN1, DCAF7, SGO1, CCNB2, IFNGR1, PCDH10, HMCES, BOD1L1, SAMHD1, SNAP23, NFAT5, HNRNPD, SHMT2, TMBIM1, IGF2BP2, TBL1X, RUMY3, MEAK7, PROSER1, SYTL3, BAG2, MSH2, TIMM9, TOM1, FAM32A, HSPA12A, RAD51AP1, ENY2, ATIC, OSER1, WDR47, BBS4, UBC, RNASEK, ATP6V0D1, TNFRSF10A, CENPA, MMUT, ACTR8, MFSD11, WDFY2, AK6, BUB1, TMEM126B, INHBA, ZNF276, RSRP1, ARHGAP24, PLK3, DDX24, UBAP1, EEF1B2, ATP6V1B2, SLC12A4, TMEM45A, KIF2A, NABP1, NOC4L, PXK, EEF1AKMT1, PIGQ, RPLP2, KLHL8, TERF2IP, NFIL3, SMC4, ZNF28, XPO1, RPS6KA1, RHBDD2, H2AC6, HPS4, ADM, UCHL1, BAZ2B, CCDC186, TNFRSF10B, OSBPL10, DDX47, TPCN1, HS3ST3A1, DUSP14, RPA3, CDK19, VOPP1, FBXO45, SNAP47, DIXDC1, FRMD3, EXT1, DEK, MAMDC2, KIF22, RAB33B, RPL12, TCEAL1, LGMN, NCBP2AS2, TMEM107, SPOCD1, CREB3L2, EIF5A, S100A10, TNFRSF12A, RBM12, SRSF2, DTL, GALNT13, DBF4B, MAN1B1, PAICS, DDIT3, RUSF1, NAV1, EXOC6, SSBP1, SSNA1, PGM3, GFRA1, SH3RF2, DNMT1, RPS20, TAGLN, HSPB8, PPP1R3C, KDELR2, POPDC3, CUL7, TNC, TRIP6, PTX3, CENPM, ZNF227, RAD51, HMG20A, PLCXD2, AKT2, MIEF2, RAN, SEC14L1, UHRF1, POLR1G, GNPNAT1, ANP32A, LSM5, SAP130, RUNX1, IPO11, TJP1, PLK4, PCK2, EPS8L2, MRTFA, PIF1, MIA2, RUVBL2, LRRC58, SINHCAF, EIF3A, PPP1CB, PRKAB1, DCLRE1A, CSNK1E, NEMP1, MYO9A, RAF1, NAA15, UQCRFS1, NCAPG, STIM1, DUSP6, KLF7, ITSN1, PRC1, ZC3HAV1, WWP1, MLLT11, DEF8, PFDN6, MICA, ITM2C, CCDC93, DYNLL1, PEA15, BECN1, RPS15, FANCE, CNOT6, MARCKS, DPM1, SLF1, THAP5, HPS5, GPBP1L1, ZMYM5, ST3GAL1, SYBU, OSGIN1, ABCB9, RPA2, CLU, PTGR2, ABL1, TFIP11, SEC61B, HADHA, SLC30A6, HNRNPU, CBS, RPL13A, VSIR, RBM28, TOMM5, WEE1, RBM4, RGL2, RPL22, KRAS, ARMC8, ABHD5, ANKS6, SUGP2, NADSYN1, CYLD, CEP85L, SLC1A5, GEMIN5, THAP4, ASB13, HNRNPAB, ANKLE2, CETN3, STX6, HNRNPM, TGFB2, SPHK1, RPS27A, CDC42EP2, LAMB2, NAPA, NUP50, ALYREF, KIF18A, UBE2N, ACTA2, TCTA, RHOBTB1, HGH1, RALBP1, ADAMTS1, EMG1, PTGFR, COL13A1, AP2M1, FBXL6, GTF2H5, RPS6KC1, THSD8, LRBA, GGCT, DSCC1, DIMT1, SMS, HP1BP3, TRAF1, RPL35, APMAP, ATXN1, NIFK, DENND2B, UBLCP1, C1orf174, TEF, PRRC2C, PTP4A1, KPNA2, DKK1, CHCHD1, ZNF367, SLC25A13, ZNF207, CDK1, IKZF5, USP38, FUS, KNL1, SNRPD2, ANAPC11, SNRPB, RPL37, MRPS17, MTCH1, CCDC85C, PHGDH, TTK, PLPPR2, CASP2, PPM1D, AFF4, SPIN4, JPT2, RPS5, PRDM8, COPB1, PPP1R35, FAM168B, GOLGA5, CCT5, ITGA5, HSPA1B, AVL9, R3HDM4, RPL37A, FLOT1, MAPK14, KLHL21, JUND, IRAK2, ZNF226, MFSD2A, RPS10, VANGL1, TIMM10, CYB5R1, EEF1AKMT2, CDAN1, HERPUD1, KIAA0586, MRPL33, GNL1, GALNT1, LDLR, TSC2, TMEM192, TRAPPC4, RPS17, LRP10, UPP1, CCDC150, CCDC77, CNOT9, CRIP2, PINK1, ERH, HDGF, SFPQ, TMEM150A, RGL1, COIL, CCNB1, CDT1, ATOSA, CREBRF, DNAJB4, PIMREG, SELPLG, MSH5, RPL15, SARAF, DYNC2I1, PLS3, SERPINE1, ZBTB43, PSMB2, HNRNPH1, DAP, HEXA, CCT2, KNSTRN, TRAF3IP2, MMP2, PLIN2, PDCD2, RNASEH1, H2AZ2, SMARCAD1, TXLNG, SIRT7, NTAQ1, EAPP, SMARCE1, VASN, RAB5IF, PSMD13, FRMD6, CLTB, PTGES3, ZMYM1, SCLT1, CDC42EP1, NUF2, IFRD1, CTPS1, RPL28, S100A6, HMGN1, ZFYVE1, C1orf226, PLXNA4, SERTAD2, EXOSC6, RPS13, SAV1, CLCN6, ERCC6L, CDH10, CHRNB1, SLBP, DLGAP5, PAK4, CDC27, TCEA3, PRPF38A, GPRASP2, CCDC18, CCT6A, ATP13A1, SUB1, KLHL15, NEU1, CES2, HNRNPA1, MTERF3, SIVA1, ARL4C, PMP22, TRAF4, LDHA, PLEKHA2, PTMS, ZNF274, NIPAL3, TPP1, BCL6, YPEL3, LBH, PIGG, POR, DARS2, NUP58, JAZF1, RBBP6, TMEM258, CTNNB1, TMEM47, CLPTM1L, PDSS1, BTF3, SESN1, TMSB10, HSPA5, NEK8, WDR82, TTN, HMBS, LPIN1, PKM, ERCC1, CFH, LAPTM4B, MDM2, AJUBA, GNPTAB, MRPL12, RRM2B, EPHA5, ACTG1, TMEM60, VAMP2, SUMO2, MKRN2, EIF4EBP2, TRIM21, RRAGB, LCOR, ADNP2, RPL21, GSTM2, CPED1, HDAC5, TRPC4, SHCBP1, TRIM27, LAMC2, AKAP17A, DLC1, SAMD4A, TOP2A, NEXN, SP100, RETREG1, PGAP6, AP1AR, CCNDBP1, WDFY3, EMC3, CRY1, NSF, CENPU, NOP10, PSAP, RPL32, TOR1AIP1, TXNIP, SGK1, CSF1, SERPINB7, NLGN1, OPN3, NCOA5, MCL1, COX20, CHAC2, SRSF3, CARHSP1, MBD4, INCENP, NUSAP1, PLK1, LDLRAD3, GBA2, MRPS16, NUP62, ZMYND19, ANP32E, NRDC, CTSA, PRIMPOL, H3-3A, GEMIN2, KPNA3, MYL9, BIRC2, GCLC, RPS23, MBOAT2, ICMT, ABCD4, C2orf69, INIP, PALMD, MBD1, ATF3, HEATR1, MCM6, VAMP1, TIMP3, LANCL1, FUT8, MKLN1, RWDD4, RPS24, TRA2B, E2F3, ZCRB1, SBF1, CYCS, ATP6AP2, LSM3, TM7SF3, SBDS, RABGEF1, IQGAP3, LIPA, CEP70, CNN3, ANLN, BRCA1, HSPA1A, USP4, CEBPB, MAFG, PLOD1, AGO1, DAP3, COTL1, GCC2, SIN3B, WHRN, DDX27, NTHL1, ZBTB4, NDC1, MANEAL, TBC1D15, TMEM14A, COMMD6, CALM1, RPL11, WDR89, ANXA5, CYB5R3, PARP1, IFT81, TCHP, MT2A, TSC22D3, GLG1, TPX2, BICD1, ATP5MC3, DDB2, GTF2I, RB1CC1, CAPN2, TNFSF9, COPG1, FOSL1, EXOSC2, MXI1, DNAJC9, SP1, SMARCA4, PHF6, BHLHE40, RPS16, HELLS, TMEM209, ALDH4A1, NCBP1, DCAKD, FBXL5, METTL13, GNS, MCM3, LARP4B, LGALS8, SDC4, TMEM69, DYNC2H1, GCKR, GINS2, NUDCD2, PDRG1, CHPF, KATNB1, RPL18, ATP6V1H, PHLDB2, MAVS, RPL3, OST4, SND1, NFE2L2, SLC16A4, SIRT2, SERBP1, ATL2, PIGF, TP53I3, PTPRJ, PTBP1, KLHL4, CENPB, RNF5, RIOK3, RELB, RRP1B, PPARA, IER3, TMEM250, F11R, EGR1, PDIA6, EMC9, GNG12, DR1, ZC3H12A, BBIP1, XRCC2, TRIR, PRUNE2, AHCYL2, PLXNB1, ARHGEF3, CBLB, THOC5, HLA-C, NSFL1C, POC1A, KLHL27, POLR2J, ARPC4, TMEM50B, ATF7IP, EPRS1, CNST, VEGFA, BAX, SRSF6, APPL2, USP20, HYLS1, SFT2D2, SKA2, CNTNAP3, TNFRSF10D, CLOCK, CANX, HLA-E, ZFAND2A, NINJ1, BTG2, AZI2, FOXE1, TNPO2, DMXL1, XPR1, HPF1, RFC4, ARHGAP5, ENTPD4, RPS21, LMBR1, TNFRSF14, BRF2, XPC, CARS1, BDP1, BUB3, AMD1, PRCC, CCDC85B, ZSCAN29, CREB5, IER2, ZNF287, HNRNPA2B1, SEMA3B, MYBL1, IGF1R, RSBN1L, SYT11, GADD45B, TMED8, ANXA1, MACF1, TPRKB, BUD13, PPP2R5C, NPIPB12, LIF, WARS1, GNG5, TFPI, TRIB1, PTGR1, NDUFB5, NEK2, CXCL8, NRIP1, IDE, GABARAPL1, SUZ12, DCLRE1B, CDC42EP4, SMN1, PPP6R3, CRELD1, SELENOT, UTP18, GALNT16, RIOX1, SMOX, AVPI1, FLYWCH1, SNRPD1, MEST, RBM39, NRG1, OBI1, CNOT1, THSD1, ALMS1, EIF1AX, HMOX1, PRPF19, NT5C, ODF2, ATL3, KHDRBS1, SRXN1, SPIN1, FRMD8, KIF4A, NCAPD2, FAM120A, GBP1, OS9, TM2D3, TPT1, SNTB2, NDUFB1, BDNF, CSRNP1, RPS27L, PPIA, URB1, COPS9, KDM5A, UBA7, RPL10, SLC35A2, SBNO1, EXOC8, VAC14, CIT, MASTL, TBC1D23, CFLAR, UBAP2, GAS2L3, MAD2L1, MAPRE2, LMO7, SQOR, HMGXB4, APLP1, GUCD1, FAM24B, PSMD2, MTCH2, TP53INP1, SPCS1, SLFN5, RNF145, MYADM, RANBP1, RPL30, SKIC3, CSGALNACT2, SNRNP40, EPHB6, RPS4X, UBL5, RHOF, LSM12, VCP, ZNF317, KIAA1217, MT-ND2, SYNC, PPIL1, PGAM5, TUBG1, DCTPP1, TRUB2, CCDC50, XBP1, FADS1, NRF1, HHIP, MCM4, MITF, LURAP1L, FOXM1, TRMT2B, LBR, SLC19A1, RNF139, AKAP8L, TMSB15B, NUP37, COMMD3, LEPROT, AP5Z1, PSAT1, CCDC136, PARPBP, CENPI, HSPE1, RRM2, ZNF714, DDX39B, PPM1K, POLR1E, RPS29, RPS27, GDPD5, FAM110A, PRMT6, RNASEH2A, ASPM, TBC1D17, GLIS1, ISOC2, ADAMTSL1, KRTCAP2, RPL7A, FKBP9, NMU, TAP1, GRN, CTH, PDGFRB, COMMD4, DUSP1, CCNE1, AMIGO2, ZNF329, ZBTB20, HJURP, ARRDC3, FARSB, IGFBP7, POGK, MAP3K4, STX3, DKK3, GPC1, AHCTF1, RBMX, DUSP5, CDV3, NMT1, ITGA2, CYBRD1, RNF26, MIER3, BLTP3B, E2F2, SACK1D, RPL18A, CYFIP2, ANP32B, ZNF18, DEPDC1, KIAA1191, MKRN1, NEIL3, ASNS, LASP1, PAK1IP1, YPEL5, CEP55, UBE2Q1, BRIP1, TUFT1, VRK1, SIM2, LMNB2, AGFG1, RPS7, TTLL7, CENPL, MAGED1, FANCD2, WIPI2, USP15, DCK, NUCB1, SVIP, LYPD6, ARF6, RACGAP1, WDFY1, QRICH1, RPF2, EEF1E1, MBNL2, BTBD3, GSDME, CNTRL, DEPDC1B, PCDH1, PLCD3, PMAIP1, ABI2, DAZAP1, HSPA9, NSMCE4A, CCNL2, NF1, CASP6, IDH1, ARL6IP1, PNPLA6, HNRNPUL2, AURKB, SEC22B, DSP, CDC42SE2, LMAN2, UMPS, PLCB4, TOMM7, LGALS1, NTN4, ATG13, DBR1, SRSF11, ALDH3A2, HAUS1, HDGFL2, AREG, TEX30, NOMO1, TPBG, TRIM59, TGFBR2, STX1A, WASHC2A, GON4L, CENPN, TNFAIP3, BRAP, CAT, LMBR1L, NBEAL1, NEK6, PLP2, AHI1, CDC20, BCL2L1, CCDC174, F2RL2, LPCAT1, SQSTM1, ZFP36L1, BAG4, YBX3, SLC4A1AP, PDIA3, PPP6C, ACTL6A, RBM10, SRSF7, TCF3, RPL5, SARS1, SMAGP, PPIF, CKAP2, SYPL1, MCM7, ARHGAP11A, NFKBIZ, SNRPA1, LIN7C, NPR3, RBL1, PTPN22, GSN, BARD1, RAD54B, HECW2, GLRX5, DTYMK, MVP, RPL39L, SLC43A2, GLRB, LRRC8E, ASAH1, SLC25A10, UBE2T, SF3B6, TRIM24, TIPE1, CHD2, FBL, NOP16, CDC25A, SDCBP2, CASP8, PI4K2B, CCNA2, NDFIP2, ZHX3, SCARF2, SNRPE, DPH1, RCC1, ABCA7, ORC5, ZGPAT, CRYAB, NR1H2, GADD45A, CAPZA1, PTTG1, PRXL2B, HNRNPDL, CCN1, STK38, ZRANB1, ITCH, KIF15, AUNIP, CAPRIN1, CDK2, TRIM16, HSP90AA1, PPRC1, ANKRA2, CENPE, BOLA3, CDCA2, MND1, PCLAF, SLC37A4, COX8A, UBE2D2, ATP5MC2, RDH10, CREBL2, DMRTA1, PSMG1, HINFP, CDC25C, NUP98, BANF1, STIP1, PNMA2, MAP3K12, RAI1, DUSP22, MED17, REEP4, THBS3, RAD21, RSU1, UCHL5, TET2, CLIP1, HMGN2, FAM156A, SHMT1, RCAN1, AFF3, RPS25, TMPO, KIZ, SREBF1, RBX1, MAP1A, PSRC1, FAP, CDKN2B, DDR1, TNRC6C, ALDH2, PRKAB2, SH3RF1, ADRB2, NDEL1, PPP1CC, POLR1D, ENG, POLR3G, TGFBI, STOM, RPS6, IRF1, CANT1, HLA-B, DAPK3, NOL3, CDH13, POLD1, RPL36A, ITPKC, DNA2, PDGFC, IMP3, RPSA, IMMP1L, TRIO, SLC17A5, RAVER1, USP40, RPL26, SLC9A1, CCPG1, TESMIN, GPNMB, GK, SGSH, TICRR, PILRB, RPL41, BCL2L12, CDKN1A, SLC35G2, NIF3L1, SH3TC2, ASCC3, PCDH7, PRIM1, PDIA4, RBMS3, PPIP5K2, DDIAS, NDC80, NBPF19, MEGF9, LRRC41, ZER1, HSPD1, LSM7, OTUD5, WAC, GPAA1, KIF2C, AIMP2, CTSD, TNPO3, MAPRE3, TENT5A, NFKBIA, BMP1, GINS3, MAP1B, WDR3, NFYB, STARD10, KNTC1, SPAG1, TARDBP, INTS10, PER1, SLC3A2, HMGB3, SENP2, BRD10, GAR1, RARS2, FDXR, FIRRM, SYNE1, MAGED2, TRA2A, DHRS3, SEC31A, SPAG5, STIM2, RPL34, FBXO17, C4orf46, MAZ, ST3GAL3, RPLP1, PBXIP1, MCM5, RB1, TUBB3, RPS14, BIRC5, NGRN, GTF2A2, CBX3, CEP20, MT-CO3, STAC, SLC25A24, RCOR1, LMNB1, RBIS, CHUK, NDUFA7, SMARCB1, NCAPG2, DEDD2, RECQL5, HNRNPF, SPC24, FUCA1, FANCL, PBK, BHLHE41, POM121, FZR1, COA4, TBL1XR1, DCUN1D2, DYNLT2B, SNRPA, SLU7, GTF3C2, CMC1, TLE4, SFR1, RPGRIP1L, MED22, RMC1, PTMA, AEN, DNASE2, HBP1, TMC7, LIX1L, CLDN1, SRP9, TWF1, SMIM15, BIN3, BORCS6, JPT1, CSE1L, OGA, NADK, GTSE1, HSPA4L, TOMM6, YIPF5, PGP, PUS1, PSMD14, ZNF827, ARHGAP1, ZKSCAN1, AZIN1, SAT1, NIPAL4, RPL19, ARL6IP6, PDXP, SLC4A8, CBFB, CTPS2, MAPKAPK3, CLCN7, RPL10A, G2E3, DDR2, RAB30, RTKN2, CGGBP1, SNX29, ZC3H7A, BCLAF3, LIMA1, CDCA4, IMPA2, CREB3, STIL, C9orf72, C3orf52, CKAP2L, TACC1, TGM2, BLOC1S2, MORC4, COG4, INTS2, RNF10, HSPA8, LTN1, GLA, RFWD3, KPNA1, PRIM2, MACO1, ACSL1, BRI3BP, ATP6AP1, C6orf141, GINS1, AOPEP, MZT1, NUMBL, CLK1, PLEKHM2, RPL23, DMPK, HMGN3, MAP1LC3B, KDM3A, ZNF384, LPAR1, PTPN4, CAMK2D, GNAI1, GMPS, AOX1, PDE4DIP, MAN2B1, KDSR, SCYL1, KDM1A, STK17A, OPHN1, MALSU1, LARP1, HIPK1, OCRL, MXD4, HNRNPA0, ABHD10, TMEM181, CSTF2T, MYC, OSBPL2, NOMO2, TMEM59, THBS1, MT-ND3, KMT5A, TM9SF4, HNRNPA3, FGF2, NAP1L1, NFATC4, HDAC2, CHMP1B, DHX32, RPS18, CKLF, NOS1AP, FNDC4, NIPA1, GCSH, HIP1R, HKDC1, HADHB, TCP11L1, HPS1, UQCC1, PLAU, EDA2R, MYO1E, TXNL1, SGO2, NUP35, DDIT4, TNFAIP1, CDKN3, ITGA10, CASK, THBD, NOP56, LRPAP1, TMBIM4, FN1, MT-ND6, HDAC9, EXOSC3, OSBPL3, PPHLN1, ZNF613, PCLO, PSIP1, CPA4, RPUSD3, STK36, SET, NIP7, ZMAT3, NASP, NUTF2, MROH1, LZTS2, CCNL1, GRB10, RHNO1, MYO6, HNRNPUL1, ESYT2, CLN8, RUMY4, LRATD2, DDB1, RAB1A, H2AX, POLR2D, LIMK1, TRIM22, RPL27, OPTN, HMG20B, DIAPH3, PISD, SPP1, SUGCT, MANEA, CBX1, BCL2L13, COQ2, IRS1, INTS11, ZFAND5, ZNF408, PCBP2, PPP1R15A, MARK3, CDCA8, CENPK, UST, CISD3, PKN2, PALLD, MAST4, SAR1B, CDCA7, TRIM8, LGALS3BP, PIGT, DROSHA, PLEKHJ1, CKS2, ZNF79, KIF20A, PLAUR, FN3KRP, FILIP1L, TMEM35B, LSM8, MCTS1, KRT10, C19orf53, LZTFL1, NRAS, SLC2A3, PAX6, RGS3, THRB, STRIP1, NCOR2, UQCC2, CHAF1A, PGS1, ANGPT1, PUDP, H2BC11, CHURC1, TEDC2, PLEKHM3, TFDP1, SNRPG, PPP1R10, RPL39, UQCRQ, MRPL49, PINLYP, CTSK, CPEB2, AKR1B1, NCAPH, URB2, TRIM69, SRRM1, TROAP, BCAP31, UHMK1, PROS1, RHOG, MCM2, TYMS, ZNF146, TMEM94, CCT4, GSK3B, PSMC2, NAXD, JUP, C1orf74, RWDD2A, GMNN, SCML2, DBF4, ABCC10, ELOVL5, PAPSS2, KPNB1, PDCD7, HASPIN, CRY2, UBR4, LRR1, SLFN12, CHD7, CYRIA, EEF2K, ANGPTL4, TRIM5, FRAT2, EOLA2, C1QBP, CPE, COQ8A, ANKRD50, AMPD2, MR1, WFS1, RPL9, KIF23, EPB41L3, TMCC3, B4GALNT1, MAFF, SLC27A1, ZFYVE21, CALCOCO1, MECP2, TSC22D1, RBBP4, TXNRD1, KPNA6, DHCR7, HAUS4, RPS8, C11orf24, TM4SF1, CBX6, SDC2, TADA2A, TOMM20, KLHL24, ABTB2, BSDC1, SF3B1, C9orf40, PIK3IP1, CIP2A, ID2, SPARC, ARHGAP17, CDKN2D, TBC1D8, WDR45, HOOK2, ZNF667, TPM2, C5orf15, NGF, DGKA, RUMY1, PA2G4, SNRPN, CEP44, TIMM13, LSM2, GDI2, TSPYL2, FST, SLC25A44, SERINC1, LRRC14, NLRP1, MTFR1L, H2AZ1, SAPCD2, RBPJ, PNPLA8, CENPF, YIPF2, FLNB, ATP6V1E1, CALCOCO2, ACOT2, C11orf98, ATAD2, PAFAH1B1, TSPAN5, RIPK2, ARGLU1, AP3S2, CIRBP, MAP3K5, MTA2, MAGI1, MYO5A, MT1X, SEPHS1, UNC45A, PRR11, STX2, CPZ, VIM, PAQR4, PLCB3, TMEM71, USP12, ITPRID2, SS18, CORO1B, GTF2H2, KCNQ5, SDHAF4, GEMIN4, RPL24, NT5DC1, RPL14, UAP1, STAT2, HAUS6, SNRPF, RASA1, MTMR6, KDM4B, RHBDF1, PPP1R11, EXOSC9, PIP4P1, SESN2, SPC25, BAMBI, ME1, ABHD11, PKMYT1, IFI16, PGPEP1, AGAP1, NPLOC4, NDUFB4, RPS3, SPATA18, RPS11, TPST2, PTPRR, TCAF1, FUCA2, MEPCE, SLC6A8, IRF9, SF1, SPPL2A, DPH5, SSX2IP, DENND1A, PCCA, RPN2, ASB1, ERCC3, RCC2, MARS1, TASOR, GHITM, COX17, BUB1B, SLC37A3, B4GALT5, COL7A1, SKP2, ILF3, CCDC51, VMP1, NAT10, PDCD5, FBXO32, PIGW, TMA16, SEC23B, TMEM135, GPAM, ITM2B, MRPL11, FAS, KIF14, ATP10D, SRSF10, EEIG2, ADSL, BORA, DPYSL2, VPS39, PEMT, UBA6, CPS1, PPAT, TOB1, ACVR1, ANKZF1, PTRH2, PAM, MAP1LC3B2, ARVCF, SLC7A11, MTREX, CHIC2, QKI, ATP5MC1

Column: media-1.xlsx-Table_4_Mps1i_DEG_log2FC-ens_gene
Genes (64): CDKN1A, DDB2, OSGIN1, ANKH, SAT1, PSTPIP2, LRATD2, SCN8A, TNFAIP3, MXD4, TSC22D1, ATF3, TTN, CTIF, ZMAT3, CCNG2, ABHD4, IFIT2, STOM, H2AC6, ACTA2, PLCXD2, FAM24B, FDXR, PNRC1, IRAK2, HECW2, GABARAPL1, FILIP1L, DDIT4, PHLDA3, BHLHE40, BTG2, EGR1, GADD45A, TNFRSF10B, CTH, TGFB2, HSPB8, SUGCT, SESN2, G2E3, EDA2R, RRM2B, OPHN1, DDIT3, TP53INP1, CDH10, KLHL24, TRIM22, TRIB3, FGF2, PIK3IP1, SYNE1, CREB5, MDM2, DYRK1B, SPATA18, MAP1A, TRIM59, SERPINB2, TNFRSF10D, PTX3, SESN1

Column: media-1.xlsx-Table_4_Mps1i_DEG_log2FC-ext_gene
Genes (67): BTG2, TRIM22, IRAK2, SQSTM1, TNFRSF10B, TRIM59, PIK3IP1, SESN2, PHLDA3, SPATA18, MXD4, PSTPIP2, SESN1, PLCXD2, ACTA2, ZMAT3, TNFRSF10D, DYRK1B, BHLHE40, MAP1A, PTX3, MDM2, FAM24B, SYNE1, OPHN1, OSGIN1, CTIF, LRATD2, SAT1, DDIT3, G2E3, IFIT2, CTH, TTN, TSC22D1, GADD45A, SUGCT, EGR1, FDXR, GABARAPL1, HSPB8, ATF3, CCNG2, FILIP1L, CDH10, SERPINB2, DDB2, SLC43A2, HECW2, RRM2B, CREB5, ANKH, DDIT4, KLHL24, SCN8A, STOM, TP53INP1, ABHD4, TRIB3, FGF2, PNRC1, TGFB2, EDA2R, ARHGAP11A, CDKN1A, H2AC6, TNFAIP3

Column: media-1.xlsx-Table_5_He_et_al_DEG-ens_gene
Genes (503): GGH, TOP2A, MANF, CDK2, TRIP13, HNRNPUL1, FAABTP, PLD1, ANXA4, HMGN1, HNRNPA2B1, NUF2, THBS1, R3HDM2, HAUS6, TRIAP1, HNRNPC, ADAMTS1, RANBP1, TMEM158, ENTPD7, MEGF6, GTPBP4, ELOVL5, GADD45A, CEP55, STK17B, BMF, SLC25A5, CDK17, AHR, PCNA, CMBL, PDGFRB, ANLN, CBX3, TACC3, FAM219B, PLK1, KIF23, SORBS2, HNRNPA1, TNC, CHST11, FSTL3, CCND3, HP1BP3, COL12A1, ITGA4, SDC3, HSPA5, TNFAIP2, BUB3, SSR3, CACYBP, MCTP1, RALGPS2, BHLHE41, SMS, NCOA7, FAM20C, TIFA, WTAP, NFKBIA, TUBB3, HMGA2, RRM2, H1-10, ITGA1, ASCC3, NCAPH, ASPM, PIMREG, CSPG4, HHIP, MCFD2, NCAPG, RBBP7, GJC1, USP1, SLC20A1, MAB21L2, MCM2, TBC1D2B, LBR, WEE1, PRC1, FEN1, DKK1, SRSF1, PORCN, G0S2, CXCL1, IDH2, WNT5A, TIGAR, DDIT4, BHLHE40, COG6, TNFRSF12A, POGLUT3, PDE5A, SEMA7A, KNSTRN, FAS, MAZ, ZWILCH, SGO2, SSR1, ARHGAP22, RACGAP1, YWHAH, SERTAD1, SHISA2, KIF20A, DTYMK, TNS2, DEPDC1, KIF14, LMNB2, PC, CDCA3, PLCXD2, NRP2, PHF19, MYBL2, PHGDH, NUP107, DESI1, IMPACT, FANCI, SHCBP1, RHNO1, SIN3A, DDX39A, CBX1, CYP1B1, SSRP1, ENC1, SORT1, NEMP1, ARL6IP1, SDCBP, SUN2, DHFR, KPNA2, TSLP, CCDC80, CBX5, ASF1B, ZMAT3, BCL2L1, SREBF1, TP53, CDCA8, GTSE1, CEP57, SMC1A, PLAT, ESM1, NIBAN2, IRF2BP2, PRMT5, HNRNPD, ITGA6, CLSTN2, CKAP2L, KIF4A, TUBB4B, TGM2, CDK1, MELK, MYO18A, NABP1, PMEPA1, TM4SF1, PNPO, ANGPTL4, PVR, NDC80, SUZ12, STMN1, SGK1, KNL1, TK1, CCN1, MSH2, FDXR, HNRNPDL, MAD2L1, ARHGAP11A, CKS1B, ANP32B, RBMX, CCND1, NUP210, GINS4, PLK3, BAMBI, CCL2, CDC25B, ANP32E, TIMELESS, NADSYN1, CDK19, CDC42EP4, TYMS, PRR11, MIS18BP1, RRM1, PLXNB2, NCAPG2, RFWD3, DNMT1, MYH10, USP13, AURKA, SLC12A4, CBR3, UBE2S, AEN, NUSAP1, TNFRSF10D, TMEM63B, FGF5, DDR2, SLC9A1, ITGA3, PBK, FGF2, S100A6, SMC4, POLE, CCDC14, MEAK7, CEMIP2, CDKN1A, MAN1A2, UQCC1, DYNC2I2, C1QTNF1, DICER1, CDCA7L, CTNNAL1, MYLK, CCNF, EFEMP1, FSTL1, ZZEF1, LXN, TBL1XR1, DIXDC1, KIF20B, CFH, MKI67, PAPSS2, ENO2, DIAPH3, ZNF282, CDCA5, PAX6, HJURP, TMPO, DUSP6, NDC1, HSPB8, RRM2B, STON1, CDC6, NID1, H2AX, MARCHF4, ADAMTS15, PSIP1, CDH10, GPSM2, SMURF2, MTCL2, MCM3, TSPAN14, FANCD2, LIG1, CEP192, TBC1D9B, MCM5, ECT2, KIFC1, TPX2, SCARA3, CKAP5, ZNF740, SERPINB2, CDCA2, TMEM200A, MPHOSPH9, XPO1, SLC3A2, HNRNPA1L3, ITGA2, SPHK1, ARHGEF40, KIAA0586, ATAD2, CKS2, TROAP, SLC6A9, SMCHD1, ZDHHC20, GLUL, BLOC1S2, CDKN3, TUBA1B, PCLAF, PDCD11, ANKRD1, HMCN1, SCG5, MZT1, LRBA, CIT, EEIG2, TOPBP1, COL1A1, PRKD3, SERPINE1, EHD1, BUB1B, DUT, CENPO, GAS2L3, ASNS, CENPE, SLC6A6, MCM6, MTHFD1, CCNB1, NAV2, TMEM106C, CENPF, DEK, SLC5A3, PTTG1, NUP98, USP20, PLCE1, NEK2, INHBA, AMOTL2, SLC2A12, RRS1, KPNB1, TAF13, HBEGF, SLC7A5, NUCB2, UBALD2, NUP205, SCN3A, BMP4, BDNF, ATRNL1, PHTF2, BIRC5, NCAPD3, HMGN2, PRUNE2, PEG10, SPDL1, HMGB3, BMP2, ADORA2B, BUB1, RHOB, CSE1L, TNFRSF10B, ARHGAP19, DNAJC9, HAT1, ATP2A2, GPRC5B, KRT18, CAPN2, CENPN, SNRPA, ADD3, DLGAP5, EPHA2, CMIP, CYFIP2, CDKN1B, SERPINE2, KIF11, TP53I3, H2AZ2, ZWINT, TTK, SPRYD3, APOBEC3B, RGMB, CDKN2C, IPO9, KLHDC3, DPYSL3, SELENOT, DNMBP, F3, PLAU, CASP3, SACK1D, UBASH3B, IQGAP3, HAUS1, LMO4, KNTC1, C4orf46, CARHSP1, BAG3, CCN2, MDM2, RIN2, TRIM59, NDRG4, SRSF2, KIF2C, USP28, UBR7, RRP12, HMGB1, MATN2, KIF22, NCAPH2, CC2D1B, BRCA1, TUBA1A, ADAM19, NNT, VPS13B, LMNB1, LIF, SKA2, PCDH7, CCNB2, INCENP, UHRF1, RNF26, HMMR, POLB, SLC43A3, NSD2, CKAP2, KCNK6, PCNT, EHD3, CTDSP2, CIP2A, GCNT1, ATOH8, ACTL6A, RFC2, SPAG5, IGFBP3, BTG2, UBE2C, SMC3, H2AZ1, PABIR2, DENND2B, HMGB2, CDC20, AHNAK2, FKBP5, MCM7, SAPCD2, NASP, LRATD2, CCNA2, DCK, PLEKHO1, PTBP1, SMC2, PTGFR, TSC1, ERLIN1, XPO5, AMIGO2, NCAPD2, FOXM1, FAM111A, HDGF, DOCK4, JUN, RAD21, AKR1B1, FUS, CENPU, PBX1, HLTF, FBXO22, NF2, BRD8, ZYX, MMP14, ALDH1A3

Column: media-1.xlsx-Table_5_He_et_al_DEG-ext_gene
Genes (505): TUBA1B, AKR1B1, BRD8, RHOB, HNRNPD, ZWINT, ZNF282, SMCHD1, DUSP6, PLD1, MEAK7, SLC20A1, HMGN2, DNMBP, HBEGF, UBASH3B, MCM6, BHLHE40, RRM2B, ASNS, HSPB8, SHCBP1, CTNNAL1, GJC1, DUT, DTYMK, RBMX, SLC3A2, NCAPH2, EEIG2, CDC42EP4, DYNC2I2, RBBP7, UBE2S, ARHGEF40, SMC2, JUN, CCDC80, BMP4, KIF22, KCNK6, CENPU, PLXNB2, HAUS1, CC2D1B, PLAU, KNSTRN, CTDSP2, TBL1XR1, DNMT1, TM4SF1, DDIT4, SMC3, MYLK, BTG2, FANCD2, PORCN, POGLUT3, TNC, ZNF740, WNT5A, GPRC5B, PDCD11, KPNB1, FGF2, CASP3, TUBA1A, SPDL1, RRM1, MTCL2, F3, MEGF6, PVR, SSR3, KPNA2, BUB1B, PBX1, NEMP1, AURKA, CDCA7L, SKA2, DENND2B, SUN2, G0S2, CMBL, RGMB, CKAP2, KIF23, RFWD3, TMEM158, CLSTN2, BLOC1S2, RFC2, POLB, ESM1, PLK3, UHRF1, TOP2A, CEMIP2, NCAPG, PRR11, SEMA7A, C1QTNF1, NCAPD3, MYO19, CDCA3, SGO2, KRT18, CENPF, LBR, MANF, S100A6, PCDH7, CBX3, ZMAT3, FBXO22, FAM219B, YWHAH, RACGAP1, CHST11, FAM20C, ASPM, ASCC3, HNRNPC, BAMBI, SACK1D, TBC1D2B, MPHOSPH9, MCM3, CCDC14, CDC6, RNF26, BAG3, TUBB3, PRMT5, ITGA6, MDM2, ZWILCH, ANGPTL4, NUP107, UBALD2, FUS, MYBL2, CBR3, DEK, HNRNPA1, SLC25A5, PDE5A, PBK, CDKN1A, SERPINE2, TRIP13, TUBB4B, IQGAP3, IRF2BP2, H2AZ2, TP53I3, SLC7A5, KLHDC3, SORBS2, SLC9A1, MELK, PLEKHO1, MATN2, SHISA2, CDCA2, SLC43A3, FANCI, PDGFRB, SPHK1, ATRNL1, CEP192, FSTL1, POLE, TPX2, KIF20A, EFEMP1, SLC12A4, MAD2L1, NADSYN1, SCG5, H2AZ1, DESI1, DDX39A, STK17B, CCNF, TYMS, ANLN, MIS18BP1, NUSAP1, PSIP1, TNFAIP2, MCM5, GGH, ATP2A2, MAN1A2, AEN, BHLHE41, PRUNE2, FAABTP, SELENOT, SLC6A9, CBX1, COG6, GTSE1, CMIP, ARL6IP1, RHNO1, USP1, EHD1, KIF14, EPHA2, SRSF1, PTBP1, CDC25B, SERTAD1, RRM2, IMPACT, DNAJC9, SMC4, NFKBIA, SLC5A3, DHFR, NUF2, NRP2, SUZ12, AMOTL2, HMCN1, CDK1, ADAMTS15, TACC3, NDC1, TMPO, H2AX, CEP55, CDKN1B, DIXDC1, NCAPD2, AMIGO2, TSC1, TIGAR, FGF5, KIF4A, ECT2, IPO9, DICER1, ZZEF1, HJURP, DIAPH3, DOCK4, PCLAF, SPAG5, RRS1, CKAP5, NASP, SGK1, PHGDH, CDH10, COL1A1, MYH10, ACTL6A, INCENP, TP53, TNS2, NUP205, LRBA, CDK19, CENPN, DPYSL3, HNRNPA2B1, MSH2, LRATD2, TROAP, TMEM63B, TRIAP1, CAPN2, SLC6A6, KIF20B, MAZ, ENC1, DLGAP5, BCL2L1, CSE1L, SAPCD2, BRCA1, RRP12, BMP2, NCAPH, FEN1, PNPO, SSRP1, CXCL1, CCNB2, LIG1, TBC1D9B, VPS13B, SMURF2, GINS4, ATOH8, APOBEC3B, ELOVL5, LMNB2, PMEPA1, CEP57, TIFA, XPO5, PLCE1, CCNB1, CYFIP2, TNFRSF10D, PABIR2, HMMR, KIAA0586, KNL1, ARHGAP22, SRSF2, TK1, ITGA2, COL12A1, TSPAN14, NSD2, SIN3A, FAM111A, LXN, PRKD3, NUP98, PHF19, UQCC1, PRC1, INHBA, C4orf46, XPO1, PTGFR, MYO18A, HDGF, R3HDM2, WEE1, IDH2, CCND3, SMS, ASF1B, SCARA3, NUP210, H1-10, UBR7, CDK2, MZT1, NNT, CCL2, MCM7, CSPG4, HNRNPDL, PHTF2, NDC80, USP20, KNTC1, SDC3, BUB1, SORT1, NDRG4, NABP1, GCNT1, HNRNPUL1, STMN1, ITGA4, SREBF1, MCFD2, FOXM1, ENTPD7, PCNA, ENO2, HP1BP3, DCK, DEPDC1, RAD21, ARHGAP11A, MMP14, ADAM19, PLAT, ADD3, CACYBP, ZYX, DDR2, NID1, UBE2C, BDNF, WTAP, TMEM106C, TTK, BUB3, CENPO, SPRYD3, SCN3A, NF2, ANXA4, ANKRD1, GAS2L3, ADORA2B, CIT, CYP1B1, PIMREG, MKI67, FSTL3, ERLIN1, MTHFD1, FAS, FDXR, ANP32E, PCNT, USP28, CCNA2, LMO4, RANBP1, ATAD2, HLTF, HMGN1, AHR, HNRNPA1L3, TIMELESS, CFH, LMNB1, ITGA3, TNFRSF12A, TGM2, CBX5, CDKN3, ARHGAP19, AHNAK2, THBS1, PAPSS2, CIP2A, PTTG1, HMGB3, TRIM59, CKS2, MARCHF4, RIN2, PEG10, NCAPG2, CKAP2L, PLCXD2, SDCBP, KIF2C, EHD3, CCN2, ITGA1, GTPBP4, CCN1, USP13, ANP32B, MCM2, SLC2A12, TSLP, RALGPS2, BIRC5, CDCA8, FKBP5, GADD45A, NAV2, TNFRSF10B, HHIP, HAT1, MAB21L2, CDC20, NIBAN2, KIFC1, GPSM2, STON1, PAX6, CKS1B, NEK2, SERPINE1, IGFBP3, HMGA2, DKK1, HMGB1, SMC1A, MCTP1, SSR1, PLK1, MLLT6, HMGB2, TOPBP1, PC, CDK17, CDKN2C, CARHSP1, SNRPA, SERPINB2, KIF11, NUCB2, BMF, ADAMTS1, CDCA5, ALDH1A3, HSPA5, TAF13, ZDHHC20, LIF, CCND1, CENPE, NCOA7, GLUL, HAUS6, TMEM200A

Column: media-1.xlsx-Table_6_Santaguida_et_al_DEG-ens_gene
Genes (589): ANK2, SRSF4, H2AZ2, PAPPA, TPCN1, RGS5, NBR1, EMP1, CCDC186, TMEM123, DEPDC1, HMGB1, RBM15B, USP1, TUBB6, ATF7, ENC1, MBD6, TIMP3, XPNPEP3, RPS28, TPI1, LBH, ARHGDIA, NCSTN, TRIP12, RND3, NCDN, ADAMTSL1, TOB1, CCND3, CAV1, DPY19L1, DYNC2I2, CLIC4, NUFIP2, ID3, PAPSS2, PREPL, SRXN1, RANBP1, PRSS12, SGMS2, MCM5, RPL37A, SLC16A2, MEST, HNRNPM, PHLDB2, NCAPG2, GPX4, TMPO, NUDT4, CBS, WDR37, FADS2, ANXA11, CEMIP, UBE2S, RNF141, NCAPG, CITED2, IRS2, ABHD2, NT5DC2, DNAJB4, RPS6KA2, DENND5A, NAP1L1, PRDX6, SEMA4B, MAZ, NDC1, HERC4, MKI67, RPL22L1, CCN1, BCAM, DUSP5, SPRY2, ANP32B, TENT5A, N4BP2L2, ASCC2, GCC2, HMGB2, MSMO1, CPA4, KHDRBS1, RRM1, GUSB, RACK1, ATP6V1A, TGFB1I1, RPL21, IDS, DHCR24, PTMS, ANLN, TGFBI, MARCKS, SLC44A1, HNRNPA1, CENPE, FSTL1, CLCN3, DLG1, PCBP2, F2R, MCM3, RPS2, TK1, CCNA2, NDUFB4, RPS3, PRPS1, ERO1A, CENPF, DSEL, PSIP1, GMPS, CELSR1, ZMAT3, DUSP6, FEN1, SYNE1, ATP5F1C, HDAC9, RPL31, SPG11, CENPU, RBBP7, S1PR3, RPL3, PCM1, NECAP1, RPL10A, CAMK2N1, ACADVL, CORO2B, ARMCX3, DLGAP5, GPR161, STXBP1, IL1B, CELSR2, TXNIP, LBR, MTHFD2, MAP9, HDAC2, FAM3C, KIF23, TACC3, MOK, GJC1, RPS13, AMPD2, PGM1, NCBP3, LOXL1, MTCL1, TRAM1, SIPA1L1, PGM3, PRC1, ACTA2, RSL24D1, SERPINE1, HNRNPF, GPC1, SMC4, MVP, RPL34, CDCA3, RPS12, ANP32A, NIBAN2, GFRA1, HJURP, NOP2, BNIP3, LMNB2, TPM1, CSPG4, RAB11FIP5, HCFC1R1, FAT1, PTMA, SYVN1, ADAMTS1, ITGB4, KIF20A, RRM2B, PDE5A, KANK2, TMSB10, BNIP3L, ELL2, HNRNPA1L3, MARCKSL1, PCBP1, SDC1, BRI3, CDK4, SEMA3A, ARHGAP11A, ZZEF1, SELENOT, ASCC3, EEF1A1, KRT8, RPL18A, DSP, TSLIG3A, MARS1, ZNF395, CHST11, EIF3E, MYL6B, DPYSL3, AK2, ITGA7, RPS29, ZNFX1, RPS27A, PLCB3, CCNK, ATF4, NIPAL3, SUN2, CDC20, SLC1A5, TFPI2, CD9, PHC3, CDCP1, ATP13A1, IPO13, EPHB2, ATP8B1, PPP1R14B, RAD21, HMGN2, PABPC1, EFEMP2, NCOR1, S100A10, NSD2, OLFML2A, MAP2K3, SAMD4A, RALGAPB, ACTB, FZD1, OXTR, GPNMB, GGA2, RPS16, RPL35A, TPX2, MPI, MAP1A, RPS15A, LIF, SRPX, CTSD, KIF11, SLC29A1, PGK1, ASPM, SRGN, AXL, HNRNPA3, RPL37, IFIT3, SPP1, KITLG, SVIL, RASSF3, NUPR1, RPS27, SMAD3, FBL, VLDLR, SET, STC2, PNP, CDK1, RDH10, TIMELESS, CLMP, SUGP2, RPL39, METRN, RPS25, GYG1, SUMO2, CREBBP, RPS8, PRR11, SIX1, ATP2B4, ELOVL1, ANGPTL4, DAAM2, REEP3, TUBB4B, HNRNPDL, GFPT1, CIT, RPL27A, LOXL2, HIF1A, SLC2A1, POFUT4, RPS3A, TMTC1, H3-3B, FLNC, MDM2, PCNA, MCFD2, CMTM3, CDC25B, CCNB1, NFATC4, SREBF1, MMP2, H2AZ1, AKAP13, TPT1, DHFR, GADD45B, MME, NUCKS1, KIF22, WLS, KLHL4, IGFBP5, HBEGF, HNRNPA2B1, PTPRM, PFKL, S100A6, LRRC75A, RPS11, PLK1, SC5D, RRM2, UHRF1, SSRP1, RPLP2, ETS1, RPS20, RGMB, ATP6V0A1, SELENOI, NBEAL1, NOL6, RPS6, IVNS1ABP, P4HA1, PHGDH, TRIOBP, SERPINB2, MATN2, WEE1, HNRNPD, NASP, SCARA3, PNPLA2, PGAM1, ENO1, CCND1, MFN1, RPLP1, KIAA1217, NEK7, CAPN15, SNRPA, HMGCR, SEMA3F, SNRPD2, NOP53, DEK, CARHSP1, ATP10D, SSR1, NCAPD2, NTM, RPS21, ARLN, ITGA2, PPP1R13L, CEP55, SLC7A1, RPL30, UQCRQ, ANPEP, ACACA, CYLD, BLCAP, ALDH7A1, MCM2, MGST1, NUSAP1, MCM6, VASP, TTYH3, RPL27, KIF20B, RPL12, PHF19, LMNB1, CCDC85B, TLE5, CFLAR, FN1, SERPINH1, KRT80, TCF3, TBC1D4, GPRC5A, IFFO2, SEC23B, EIF4B, RPL23, SRSF7, VIM, TOP2A, MZT2B, ATAD2, CDCA7L, RAPH1, PNMA2, FGF2, HIPK2, PIK3R3, SEMA6B, AKT3, LRP5, AMOTL1, PLAT, MYBL1, PPIA, CLSPN, LIMA1, ARL6IP1, NCOA3, HMGA1, H3-3A, TIMP1, ECT2, FERMT2, ABCF3, DDIT4, SPAG5, CLPTM1, HNRNPUL1, PIH1D1, RETSAT, CLTC, SRSF3, SPECC1, ANP32E, SRPX2, RPL23A, H1-10, ENO2, PTP4A1, FAS, MAST4, STMN1, RPS7, SBDS, BIRC5, RPSA, SERPINE2, HMGCS1, OGFOD1, FAM162A, RPLP0, ANKRD13A, IQGAP3, SNRPG, TYMS, DDX11, PFN1, TXNRD1, RPL36A, RPL14, SCG5, TERF2IP, RPL13A, GAPDH, NDRG1, CDKN1A, PVR, G6PD, ASNS, MT1E, H2AX, ZMYND8, RPS23, BUB1, STAT1, KRT18, TPM4, MYO5A, TNFRSF10D, RPL26, ADAMTS14, FANCI, FLNA, SEPTIN10, IDH2, SLC35B4, TMEM158, SHMT2, GOLGA3, CCNI, HM13, PIP5K1C, ABCC5, ATP6V1C1, DAB2, TP53INP1, RGS4, FBLIM1, NEDD4L, DTL, ECM1, RPL9, TMSB4X, IGF2BP2, AMIGO2, RPL10, CDK2, RBBP4, MEGF6, GREM1, NEGR1, MCM4, SLC20A1, GLIPR1, PPFIBP1, SMC3, POM121C, PMEPA1, CNN2, LCOR, FAM20C, ACTG1, RCC2, RPL41, SMS, DUT, PTTG1, LGALS1, TUBA1B, SAT1, PRPF8, ZDHHC20, PDK1, SCD, TECR, EIF4EBP1, HSPH1, SARAF, FOSL1, HERC2, TNPO1, OSBPL3, RPL5, LDHA, EIF3L, MCM7, TNS1, CCNB2, ALDH1A3, SLC16A3, TFDP1, RBM6, PSAT1, FOXM1, MYH10, DGCR8, BUB1B
